Paper: PMC7214646
Source: Rummagene, which extracts columns of genes from supplementary tables. Genes are given as human symbols even where the study used another organism, and not in the table's order.

Column: CTS-13-618-s001.docx-0-ABCB1
Caption: mailed to a commercial laboratory to perform targeted next‐generation sequencing on 41 genes (Table **S1**)  Table S1. Genes tested. Table S2. CPIC guidelines and clinical actionability. Table S3. FDA labeling and clinical actionability. Table S4. FDA labeling and translation to actionability. Table S5. Pharmacogenetic evidence for each drug‐gene pair. Table S6. Secondary findings (SFs). Table S7. Diplotype results. Table S8. Actionable results per CPIC by medication. Table S9. Actionable results per FDA by medication  Click here for additional data file
Genes (10): CYP1A2, CACNA1S, AGT, ABCG2, BCHE, CES1, ADRA2A, CACNA1C, COMT, ADRB1

Column: CTS-13-618-s001.docx-0-CYP2B6
Genes (10): DRD2, DPYD, DRD1, CYP2C9, CYP3A5, CYP2C19, CYP3A4, CYP2D6, EDN1, DRD3

Column: CTS-13-618-s001.docx-0-F2
Genes (10): HTR2A, F5, GNB3, KCNIP1, HTR2C, LDLR, MTHFR, GRIK4, IFNL3, HTR1A

Column: CTS-13-618-s001.docx-0-NR1H3
Genes (7): RYR1, TPMT, OPRM1, SLC6A4, SLCO1B1, VKORC1, SLC6A2

Column: CTS-13-618-s001.docx-1-Gene
Genes (10): CYP2D6, CYP2C9, VKORC1, IFNL3, CYP3A5, CYP2C19, TPMT, CYP2B6, DPYD, SLCO1B1

Column: CTS-13-618-s001.docx-2-Gene
Genes (8): CYP2C19, DPYD, CYP2C9, TPMT, CYP2B6, IFNL3, CYP2D6, VKORC1

Column: CTS-13-618-s001.docx-4-Gene
Genes (9): CYP3A5, CYP2D6, DPYD, CYP2C19, CYP2B6, VKORC1, IFNL3, CYP2C9, TPMT

Column: CTS-13-618-s001.docx-5-Gene
Genes (5): CACNA1S, DPYD, F2, RYR1, F5

Column: CTS-13-618-s001.docx-6-Gene
Genes (11): CYP2B6, TPMT, CACNA1S, IFNL3, CYP2C19, SLCO1B1, CYP3A5, CYP2C9, DPYD, VKORC1, CYP2D6
